Gene lists read by software from the paper's tables and supplementary files (Rummagene). Names were converted to human gene symbols, whatever the organism studied; row order is not kept.

Genes (23): TRAF3 ECSIT IRAK1 IRF7 TOLLIP TBK1 TRAF6 CD14 MAP2K3 TAB1 IRAK2 TIRAP IRF3 IRAK4 TAB2 MAPK8 MAP2K7 SARM1 MAP2K6 IRAK3 MAP2K4 LY96 SOCS1
Column: DataSheet1.docx-0-Product

Paper: PMC12816324
